Source: Rummagene, which extracts columns of genes from supplementary tables. Genes are given as human symbols even where the study used another organism, and not in the table's order.

Genes (7): ANXA1, CAPG, CDC20, DLG4, ESPN, KIF5A, SEPTIN11
Column: Table_4.DOC-0-NAFL_6_weeks_2
Caption: (Figure 3A) that were up-regulated in NASH-derived HCC in STAM mice at 20 weeks (**Supplementary Table 4**)  Click here for additional data file

Genes (34): AKAP4, AURKC, BASP1, BUB1, CACNA1C, CAPG, CDC20, CENPF, CEP41, CLIP2, CTTNBP2NL, DYNLL1, ESPN, FYB1, HSPB1, KIF20B, KIF5A, KIFAP3, LSP1, MTSS1, NHERF1, NIN, PARVG, PKP1, PLK1, PRC1, SEPTIN11, SRCIN1, SYNPO, TNNI3, TOP2A, TPX2, VILL, WIPF1
Column: Table_4.DOC-0-NASH-fibrosis_12_weeks_2
Caption: (Figure 3A) that were up-regulated in NASH-derived HCC in STAM mice at 20 weeks (**Supplementary Table 4**)  Click here for additional data file

Genes (60): ABLIM2, ACTG1, AKAP4, ANLN, ANXA1, APC, AURKA, BIRC5, BMF, BUB1, CACNA1C, CAPG, CAPZA1, CCNB2, CDC20, CDH1, CDK1, CENPF, CEP290, CLIP2, CORO1A, CTTNBP2NL, DLGAP5, DNAI1, DRC4, ESPN, FBXO5, FLNA, FLNB, INCENP, KIF11, KIF15, KIF20B, KIF23, KIF2C, KIF4A, KIFAP3, KLHL2, KNTC1, LSP1, MAP1B, MTSS1, MYH6, NEDD9, NEK2, NHERF1, PLK1, PRC1, SEPTIN11, SPRR1A, SPTBN2, SYNPO, TOP2A, TPX2, TTK, TUBB, TUBB2A, UPP2, VASP, VIM
Column: Table_4.DOC-0-HCC_20_weeks_2
Caption: (Figure 3A) that were up-regulated in NASH-derived HCC in STAM mice at 20 weeks (**Supplementary Table 4**)  Click here for additional data file

Paper: PMC6549534
